Gene lists read by software from the paper's tables and supplementary files (Rummagene). Names were converted to human gene symbols, whatever the organism studied; row order is not kept.

Genes (15): CHRNA3, TDO2, CHRNB2, FOSB, GNAZ, PICK1, PPP1R1B, DBH, CHRNA5, CHRNA4, GRB2, ADCYAP1, KLF16, CALM1, DRD4
Column: v1.xml-Table_2-Gene

Paper: PMC4095777
